Paper: PMC12442908
Gene lists read by software from the paper's tables and supplementary files (Rummagene). Names were converted to human gene symbols, whatever the organism studied; row order is not kept.

Column: dddt-19-8213.nxml-Table_3-Target_Name
Genes (5): ADORA1, ADORA3, AKR1B1, CA12, CA2
